Paper: PMC8686766
Source: Rummagene, which extracts columns of genes from supplementary tables. Genes are given as human symbols even where the study used another organism, and not in the table's order.

Column: CLT2-11-e12091-s002.xlsx-Dataset-2-Unnamed_2; CLT2-11-e12091-s002.xlsx-Dataset-3-Unnamed_1; CLT2-11-e12091-s002.xlsx-Dataset-4-Unnamed_1; CLT2-11-e12091-s002.xlsx-Dataset-5-Unnamed_1; CLT2-11-e12091-s002.xlsx-Dataset-8-Unnamed_1
Caption: Supporting Information S2  Click here for additional data file
Genes (1153): A2M, ABL1, ABL2, ACE2, ACP1, ACP5, ACVR1B, ACVRL1, ACY1, ADAM12, ADAM9, ADAMTS1, ADAMTS13, ADAMTS15, ADAMTS4, ADAMTS5, ADCYAP1, ADGRE2, ADGRG5, ADIPOQ, ADM, AFM, AFP, AGER, AGR2, AGRP, AGT, AHSG, AIF1, AIMP1, AIP, AK1, AKR1A1, AKR7A2, AKT2, ALB, ALCAM, ALDOA, ALPL, AMH, AMIGO2, AMN, ANG, ANGPT1, ANGPT2, ANGPT4, ANGPTL3, ANGPTL4, ANK2, ANP32B, ANXA1, ANXA2, ANXA5, ANXA6, APCS, APOA1, APOB, APOD, APOE, APOL1, APOM, APP, AREG, ARID3A, ARPP19, ARSA, ARSB, ARTN, ASAH2, ATP5F1B, ATP5PO, AURKA, AURKB, AZU1, B2M, BAD, BCAM, BCAN, BCAR3, BCL2, BCL2A1, BCL2L1, BCL2L2, BCL6, BDNF, BGLAP, BID, BIRC3, BIRC5, BIRC7, BMP1, BMP10, BMP6, BMP7, BMPER, BMPR1A, BMPR2, BMX, BOC, BPI, BRF1, BSG, BTC, BTK, C1QBP, C1R, C1S, C2, C3, C5, C6, C7, C9, CA1, CA10, CA13, CA2, CA4, CA6, CA7, CA9, CADM3, CALR, CAMK1, CAMK1D, CAMK2A, CAMK2B, CAMK2D, CAMKK1, CAPG, CASP10, CASP2, CAT, CBX5, CCDC80, CCL1, CCL11, CCL13, CCL14, CCL15, CCL17, CCL19, CCL2, CCL20, CCL21, CCL22, CCL23, CCL24, CCL25, CCL26, CCL27, CCL28, CCL3, CCL3L1, CCL5, CCL7, CCL8, CCN2, CCN4, CCN6, CCNB1, CD163, CD200, CD200R1, CD207, CD209, CD22, CD226, CD244, CD27, CD274, CD300C, CD33, CD36, CD38, CD4, CD40LG, CD47, CD48, CD55, CD59, CD5L, CD63, CD70, CD80, CD83, CD84, CD86, CD93, CDC37, CDC42BPB, CDH1, CDH12, CDH15, CDH2, CDH3, CDH5, CDH6, CDKN1B, CDNF, CDON, CEBPB, CFB, CFC1, CFD, CFH, CFHR5, CFI, CFL1, CHEK1, CHEK2, CHI3L1, CHIT1, CHKB, CHL1, CHRDL1, CHST15, CHST2, CHST6, CKAP2, CKB, CKM, CLC, CLEC11A, CLEC1B, CLEC4M, CLEC7A, CLIC1, CLU, CMA1, CMPK1, CNDP1, CNDP2, CNTF, CNTN1, CNTN4, CNTN5, COL18A1, COL23A1, COL8A1, COLEC11, COLEC12, COMMD7, CPB2, CPE, CPNE1, CRELD1, CRIPTO, CRISP3, CRLF2, CRP, CRTAM, CRYZL1, CSF1, CSF1R, CSF2, CSF3, CSF3R, CSK, CSNK2A1, CSRP3, CST1, CST2, CST3, CST4, CST5, CST6, CST7, CTF1, CTLA4, CTSA, CTSB, CTSC, CTSD, CTSE, CTSF, CTSG, CTSH, CTSS, CTSV, CTSZ, CX3CL1, CXCL1, CXCL10, CXCL11, CXCL12, CXCL13, CXCL16, CXCL5, CXCL6, CXCL8, CXCL9, CYCS, CYP3A4, DAPK2, DBNL, DCN, DCTN2, DCTPP1, DDC, DDR1, DDX19B, DHH, DIABLO, DKK1, DKK3, DKK4, DKKL1, DLL1, DLL4, DNAJB1, DNAJC19, DPP7, DPT, DSC2, DSC3, DSCAM, DSG1, DSG2, DUSP3, DYNLL1, DYNLRB1, DYRK3, ECE1, ECM1, EDA, EDA2R, EDAR, EEF1B2, EFEMP1, EFNA2, EFNA3, EFNA4, EFNA5, EFNB1, EFNB2, EFNB3, EGF, EGFR, EHMT2, EIF4A3, EIF4EBP2, EIF4G2, EIF5, EIF5A, ELANE, ENPP7, ENTPD1, ENTPD3, ENTPD5, EPB41, EPHA10, EPHA2, EPHA3, EPHB2, EPHB4, EPHB6, EPO, EPOR, EPS15L1, ERAP1, ERBB2, ERBB3, ERBB4, EREG, ERP29, ESAM, ESD, ESM1, ESR1, ETHE1, F10, F11, F2, F3, F5, F7, F9, FABP1, FABP3, FABP5, FAM107A, FAM107B, FAM3B, FAM3D, FAP, FAS, FASLG, FCAR, FCER2, FCGR1A, FCGR2A, FCGR2B, FCGR3B, FCN2, FCN3, FCRL3, FER, FETUB, FGF1, FGF10, FGF12, FGF16, FGF17, FGF18, FGF19, FGF2, FGF20, FGF23, FGF4, FGF5, FGF6, FGF7, FGF8, FGF9, FGFR1, FGFR2, FGFR3, FGFR4, FGG, FGR, FLRT1, FLRT2, FLRT3, FLT3, FLT3LG, FLT4, FOLH1, FRZB, FST, FSTL1, FSTL3, FTCD, FUT3, FUT5, FYN, GAPDH, GAS1, GCG, GCKR, GDF11, GDF15, GDF2, GDF5, GDF9, GDI2, GDNF, GFAP, GFRA1, GFRA2, GFRA3, GH1, GHR, GHRL, GNLY, GNS, GOT1, GP1BA, GP6, GPC2, GPC3, GPC5, GPC6, GPI, GPNMB, GRAP2, GRB2, GREM1, GRK2, GRN, GRP, GSN, GSTA3, GSTP1, GZMA, GZMB, GZMH, H1-2, H2AC25, H2AZ1, H2BC21, H3C1, HAAO, HAMP, HAPLN1, HAT1, HAVCR2, HBEGF, HCK, HDAC8, HDGFL2, HEMK2, HGF, HGFAC, HHLA2, HIBADH, HIF1A, HINT1, HIPK3, HJV, HK1, HK2, HMGB1, HMGCR, HMGN1, HMOX2, HNRNPA2B1, HNRNPAB, HNRNPK, HP, HPGD, HPX, HRG, HS6ST1, HSD17B1, HSD17B10, HSP90AB1, HSPA1A, HSPA8, HSPB1, HTRA2, IBSP, ICAM1, ICAM2, ICAM3, ICAM5, ICOS, ICOSLG, IDE, IDS, IDUA, IFNA10, IFNA2, IFNA7, IFNB1, IFNG, IFNGR1, IFNGR2, IFNL1, IFNL2, IGF1, IGF1R, IGF2R, IGFBP1, IGFBP2, IGFBP4, IGFBP5, IGFBP6, IGFBP7, IL10, IL10RA, IL10RB, IL11, IL12RB1, IL12RB2, IL13, IL13RA1, IL15RA, IL16, IL17A, IL17B, IL17D, IL17F, IL17RA, IL17RB, IL17RC, IL17RD, IL18BP, IL18R1, IL18RAP, IL19, IL1A, IL1B, IL1R1, IL1R2, IL1RAP, IL1RAPL2, IL1RN, IL20, IL20RA, IL22, IL22RA1, IL22RA2, IL23R, IL24, IL25, IL2RA, IL2RG, IL3, IL33R, IL34, IL36B, IL36R, IL37, IL3RA, IL4, IL4R, IL5, IL5RA, IL6, IL6R, IL6ST, IL7, IL7R, IL9, IMPDH1, IMPDH2, ING1, INS, IRF1, ISG15, ISLR2, ITIH4, JAG2, JAM2, JAM3, JAML, KAT6A, KDR, KEAP1, KIF23, KIR2DL4, KIR3DL2, KIR3DS1, KIRREL3, KIT, KLK11, KLK12, KLK13, KLK14, KLK3, KLK4, KLK5, KLK6, KLK7, KLK8, KLKB1, KLRF1, KLRK1, KNG1, KPNA2, KRAS, KREMEN2, KRT18, KYNU, L1CAM, LAYN, LBP, LCK, LCMT1, LCN2, LCORL, LDHB, LDLR, LEP, LEPR, LGALS2, LGALS3, LGALS4, LGALS7, LGALS8, LGALS9, LGMN, LIFR, LILRB1, LILRB2, LIN7B, LMAN2, LMNB1, LPO, LRIG3, LRP1, LRP1B, LRP8, LRPAP1, LRRK2, LRRTM1, LRRTM3, LSAMP, LTA, LTA4H, LTBP4, LTBR, LTF, LUM, LY86, LYN, LYPD3, LYVE1, LYZ, MAP2K1, MAP2K2, MAP2K3, MAP2K4, MAPK1, MAPK11, MAPK12, MAPK13, MAPK14, MAPK3, MAPK8, MAPKAPK2, MAPKAPK3, MAPKAPK5, MAPT, MASP1, MATK, MATN2, MATN3, MB, MBD4, MBL2, MCL1, MDH1, MDK, MDM2, MED1, MEPE, MET, METAP1, METAP2, MFGE8, MIA, MICA, MICB, MIF, MMEL1, MMP1, MMP12, MMP13, MMP14, MMP16, MMP17, MMP2, MMP3, MMP7, MMP8, MMP9, MPL, MPO, MRC1, MRC2, MSLN, MSN, MSR1, MST1, MST1R, MSTN, MUC1, MYBPC1, MYC, NAAA, NACA, NAGK, NAMPT, NANOG, NAPA, NCAM1, NCK1, NCR1, NCR2, NCR3, NEGR1, NGF, NID1, NID2, NLGN4X, NME1, NME2, NMT1, NOG, NOTCH1, NOTCH2, NOTCH3, NPPA, NPPB, NR1D1, NR3C1, NRCAM, NRG1, NRG4, NRP1, NRXN1, NRXN3, NTF3, NTF4, NTN1, NTN4, NTRK1, NTRK2, NUDCD3, NXPH1, OAS1, OCIAD1, OLFM4, OLR1, OMD, OPCML, OSM, P4HB, PA2G4, PAFAH1B2, PAK3, PAK5, PAK6, PAPPA, PCNA, PCSK7, PCSK9, PDCD1LG2, PDE11A, PDE1A, PDE2A, PDE3A, PDE4D, PDE5A, PDE7A, PDE9A, PDGFA, PDGFB, PDGFC, PDGFRA, PDIA3, PDK1, PDPK1, PDXP, PEBP1, PECAM1, PES1, PEX5, PF4, PFDN5, PGAM1, PGD, PGF, PGK1, PGLYRP1, PGM1, PI3, PIANP, PIAS4, PIGR, PIK3CG, PIM1, PKM, PLA2G10, PLA2G1B, PLA2G2A, PLA2G2E, PLA2G5, PLA2G7, PLAT, PLAU, PLAUR, PLCG1, PLG, PLK1, PLXNB2, PLXNC1, POMC, PON1, POR, POSTN, PPA1, PPBP, PPIA, PPIB, PPID, PPIE, PPP3R1, PPY, PRDX1, PRDX6, PRKCA, PRKCB, PRKCD, PRKCG, PRKCI, PRKCQ, PRKCZ, PRL, PRLR, PROC, PROK1, PROS1, PRSS1, PRSS2, PRSS22, PRSS27, PRSS3, PRTN3, PSMA1, PSMA2, PSMA6, PSMD7, PSME1, PSME3, PSPN, PTEN, PTGS2, PTH, PTHLH, PTK2, PTK6, PTN, PTPN1, PTPN11, PTPN2, PTPN6, PYY, RAC1, RAC3, RAD51, RAN, RARRES2, RASA1, RB1, RBM39, RBP4, REG1A, REG4, RELT, REN, RET, RETN, RGMA, RGMB, RNASEH1, RNF43, ROBO2, ROBO3, ROR1, RPS27A, RPS3, RPS3A, RPS6KA3, RPS6KA5, RPS7, RPSA, RSPO2, RSPO3, RSPO4, RTN4, RTN4R, RXFP1, S100A12, S100A4, S100A6, S100A7, S100A9, SAA1, SBDS, SCARB2, SCARF1, SCARF2, SCGB2A1, SCT, SECTM1, SELE, SELL, SELP, SEMA3A, SEMA3E, SEMA5A, SEMA6A, SERPINA1, SERPINA10, SERPINA3, SERPINA4, SERPINA5, SERPINA6, SERPINA7, SERPINC1, SERPIND1, SERPINE2, SERPINF1, SERPINF2, SERPING1, SET, SEZ6L2, SFN, SFRP1, SFTPD, SGTA, SHBG, SHC1, SHH, SIGLEC1, SIGLEC14, SIGLEC6, SIGLEC7, SIGLEC9, SIRT2, SKP1, SLAMF6, SLAMF7, SLC25A18, SLITRK1, SLITRK5, SLPI, SMAD2, SMAD3, SMOC1, SMPDL3A, SNAP25, SNCA, SNRPF, SNX4, SOD1, SOD2, SOD3, SORCS2, SOST, SPARC, SPARCL1, SPHK1, SPHK2, SPINT1, SPINT2, SPOCK1, SPOCK2, SPON1, SPTAN1, SRC, SSRP1, SST, STAB2, STAT1, STAT3, STAT6, STC1, STIP1, STK16, STK17B, STX1A, SUMO3, SYNCRIP, TACSTD2, TAGLN2, TBK1, TBP, TEC, TEK, TF, TFF1, TFF2, TFF3, TFPI, TG, TGFB1, TGFB2, TGFB3, TGFBI, TGFBR2, TGFBR3, TGM3, THBS1, THBS2, THBS4, THPO, TIE1, TIMP1, TIMP2, TIMP3, TK1, TKT, TLR2, TLR4, TMPRSS15, TNC, TNF, TNFAIP6, TNFRSF10A, TNFRSF10B, TNFRSF10D, TNFRSF11A, TNFRSF11B, TNFRSF12A, TNFRSF13B, TNFRSF13C, TNFRSF14, TNFRSF17, TNFRSF18, TNFRSF19, TNFRSF1A, TNFRSF1B, TNFRSF21, TNFRSF25, TNFRSF4, TNFRSF6B, TNFRSF8, TNFRSF9, TNFSF11, TNFSF12, TNFSF13B, TNFSF14, TNFSF18, TNFSF4, TNFSF8, TNFSF9, TNNI2, TNNI3, TNNT2, TOP1, TP53, TPI1, TPM1, TPM2, TPM4, TPO, TPSB2, TPSG1, TPT1, TSLP, TXNDC12, TYK2, TYMS, TYRO3, UBB, UBC, UBE2G2, UBE2I, UBE2L3, UBE2N, UCHL1, UFC1, ULBP1, ULBP2, ULBP3, UNC5C, UNC5D, USP25, VAV1, VCAM1, VEGFA, VEGFC, VEGFD, VIP, VTA1, VTN, WFIKKN1, WFIKKN2, WIF1, WNK3, WNT7A, XCL1, XRCC6, YES1, YWHAB, YWHAQ, YWHAZ, ZAP70, ZNRF3

Column: CLT2-11-e12091-s002.xlsx-Dataset-9-Unnamed_2
Caption: Supporting Information S2  Click here for additional data file
Genes (73): ACAN, ADSL, ARG1, ASGR1, BGN, BST1, C3, CA3, CADM1, CASP3, CAST, CCL16, CCL18, CCL4L1, CD109, CD177, CDC42BPB, CFP, CHGA, CNTFR, CNTN2, COTL1, CRK, DDR2, EIF4H, ENG, ENO1, ENO2, EPHA1, EPHA5, FCN1, FN1, GPD1, GPT, HSPD1, IFNAR1, IGFBP3, IL2, IL27RA, IL36A, INHBA, INSR, JAG1, JAK2, JUN, KPNB1, LAG3, LGALS3BP, LY9, MAPK9, MFRP, MMP10, NBL1, NSFL1C, NTRK3, PARK7, PDGFRB, PDXK, PPIF, PRDX5, PRKACA, SEMA6B, SERPINE1, SH2D1A, SIRPA, SPP1, STUB1, TNFSF15, UFM1, VSIR, VWF, XPNPEP1, YWHAE
